Gene lists read by software from the paper's tables and supplementary files (Rummagene). Names were converted to human gene symbols, whatever the organism studied; row order is not kept.

Genes (15): FN1 NOTCH1 ITGA5 GAPDH ZEB1 MSN VCAN JAG1 STAT3 BMP1 WNT5B SNAI2 COL3A1 FOXC2 VIM
Column: 41598_2023_Article_37977.pdf-5-Primary_antibody

Paper: PMC10325982
